Paper: PMC7658387
Source: Rummagene, which extracts columns of genes from supplementary tables. Genes are given as human symbols even where the study used another organism, and not in the table's order.

Column: fpubh-08-509714.nxml--Gene
Caption: (45). There are frequent polymorphisms in OCT2, MATE1, and MATE2-K that impact clearance metformin [**Table 1**]  Select list of clinically relevant known metformin pharmacokinetic and pharmacodynamic genesSLC22A1SLC22A2SLC22A3SLC47A1SCLa7A2SRRATMLBK/STK11PKRAA1, PKRAA2, PKRAB2ABCC8-KNKJ11
Genes (6): SLC22A1 SLC22A2 SRR ATM SLC47A1 SLC22A3
